Gene lists read by software from the paper's tables and supplementary files (Rummagene). Names were converted to human gene symbols, whatever the organism studied; row order is not kept.

Genes (5): CD24 KRT8 KRT19 MRPL19 KRT18
Column: JSP2-1-e1028.nxml--Gene_name
Caption: as described above, was snap frozen in liquid nitrogen and homogenized using a Retsch MM30**1**  Sequences for qPCR primersMRPL19CD24KRT8KRT18KRT19T (Brachyury)

Paper: PMC6686815
